Source: Rummagene, which extracts columns of genes from supplementary tables. Genes are given as human symbols even where the study used another organism, and not in the table's order.

Genes (29): CRK SDHA SERINC5 SCARB2 ERO1A OAZ1 ALDOC ATP6V1D CD93 H1-0 COL26A1 CPE NPTX1 GABRA2 SLC6A9 ITGB5 ACSL4 RAB8B ZCCHC24 ATP1A4 SLC6A11 APLN JAM2 CCND2 ITGA4 YWHAH SPARCL1 ACTA2 LYN
Column: sbab032_suppl_supplementary_material.docx-3-Gene_symbol
Caption: in this study.30 Detailed information about eQTL data of EAS are provided in the **supplementary methods**  Click here for additional data file

Paper: PMC8379544
